Paper: PMC10617467
Gene lists read by software from the paper's tables and supplementary files (Rummagene). Names were converted to human gene symbols, whatever the organism studied; row order is not kept.

Column: jvi.00507-23-s0008.xlsx-Singles-Gene
Caption: jvi.00507-23-s0008.xlsxSearch results of MS analysis for proteins co-IPed from HEK293T cells transiently expressing NSPs proteins  Click here for additional data file
Genes (103): HEATR1 REEP6 DNAJB6 AUP1 SLC25A11 ATP13A3 XPO7 NOMO2 MMS19 GK STT3B REEP5 PSMD3 ATG9A GPHRA ATP2A3 AKAP8L AFG3L2 ARMC6 XPO5 DNAJA2 ATAD3A CDS2 TM9SF3 PSMA1 STOML2 ECPAS CCDC47 RABL3 STOM FUCA2 DNAAF5 NCAPD2 CERS1 IGF2R UGGT1 NDUFS2 BZW1 SLC25A10 ETFA NUP188 TNPO1 TRAFD1 NDUFS3 SCAMP3 GOLT1B UBAC2 PGRMC1 SEL1L MT-CO2 EDEM3 ANKRD13A HUWE1 SLC6A15 DNAJB4 SPCS3 IPO7 ABCB8 WLS SIGMAR1 NUP205 HM13 TBC1D15 ERLEC1 BAG2 SLC27A3 FKBP8 DNAJC16 RAB39A ATP5PB KIAA2013 PSMA5 ATP6AP1 SMPD4 CLCC1 DNAJC3 TOR1AIP1 TUBGCP2 RHOT2 SPTLC1 FANCI RETREG3 DERL2 NOMO3 RCN2 ATAD3B TMEM106B CPD PLSCR1 PSMD14 PSMB4 DNAJC7 SAAL1 MAGT1 NUP210 RNF126 ODR4 MAGED1 XPO6 B4GAT1 TNPO3 CIP2A UBR2

Column: jvi.00507-23-s0008.xlsx-Pairs-Gene
Caption: jvi.00507-23-s0008.xlsxSearch results of MS analysis for proteins co-IPed from HEK293T cells transiently expressing NSPs proteins  Click here for additional data file
Genes (133): XPOT TRAFD1 MAD2L1 RBFOX2 BZW1 FKBP10 SRPRB SIGMAR1 TUBGCP2 CIP2A PSMC3 ANKRD13A GCN1 MAGED1 FANCD2 BAG6 CLGN RCN2 IMMT SPTLC1 IGF2R ATP5F1C BRI3BP RABL3 DNAJC3 PSMC4 UBQLN4 XPO1 GPHRA FANCI ERLIN2 ATP5PB MLEC ATP5PD GLG1 ATP2B3 SLC6A15 STT3A HLA-A TMEM165 PLSCR1 NCLN DNAJB11 RFT1 HUWE1 UGGT1 PPT1 SLC7A5 ATP2B1 REEP5 IPO8 PGRMC2 PLOD1 EMC1 CYP51A1 ATP13A3 THADA DNAJB2 RETREG3 HEATR1 CXCR4 LTN1 ATP1B1 SLC38A1 ATP1B3 ATP5PO DNAJB6 STOM SLC1A5 DYM COQ8B ATP5F1D TMEM106B EDEM3 SAAL1 MAGT1 PGRMC1 UBQLN1 ERLEC1 RAD23B NUP210 PSMA5 DNAJB4 SLC19A2 IDE ATP4A ATG9A TM9SF3 AKAP8L TRAM1 GK STIM1 DNAJC16 SSR3 CLCC1 ABCC1 PSMA1 AFG3L2 AMFR CANX HM13 BAG2 PIGO TNPO1 REEP6 DNAJC7 BRAT1 UBQLN2 DNAJA2 PLAA XPO5 CHPT1 SGTA DNAJB12 TMEM43 ESYT2 LMAN1 TARS2 SURF4 RNF126 PIGG ATP2B4 ATP2A3 UBR2 DNAJC11 NPC1 UGGT2 STT3B HLA-B DNAAF5 ALDH3A2 NPLOC4 ATXN10
